Paper: PMC3630229
Gene lists read by software from the paper's tables and supplementary files (Rummagene). Names were converted to human gene symbols, whatever the organism studied; row order is not kept.

Column: pone.0061381.pdf-0-Unnamed_0
Genes (14): C3, C4A, CCL2, CCL5, CFB, CX3CL1, CXCL10, CXCL12, CXCL2, IL10, IL6, NLRP3, SERPING1, TNF
